Paper: PMC8523066 (part 5 of 6)
Source: Rummagene, which extracts columns of genes from supplementary tables. Genes are given as human symbols even where the study used another organism, and not in the table's order.

Column: pcbi.1009459.s010.csv--Unnamed_156
Caption: **S4 Table**  The DICE Clusters.The gene clusters derived from the DICE dataset created by the GECO metric.(CSV)  Click here for additional data file
Genes (34): JOSD2, HLA-C, BRI3BP, SAXO2, PNMA1, APOBEC3D, TTF2, TMC2, CSTB, MT-ND6, AFF3, THAP5, PROSER3, CEP44, LSS, CRPPA, ZBTB38, DZIP1L, PLA2G4B, AASDHPPT, SEC11A, ENTPD5, ASAH2B, RAPGEF6, ZNF544, MTLN, HORMAD1, FAM222A, ZNF431, ANKS1B, ING5, RBM34, MRPL52, MTA1

Column: pcbi.1009459.s010.csv--Unnamed_157
Caption: **S4 Table**  The DICE Clusters.The gene clusters derived from the DICE dataset created by the GECO metric.(CSV)  Click here for additional data file
Genes (34): MRPL57, TMC3, H2BC13, NHLRC2, SLC25A10, JMJD7-PLA2G4B, RHBDD1, ITGAX, COLEC12, AQP11, VSIG10L, SLC35A4, AKR1B15, SAMD12, WARS2, ZNF607, FAM219B, SUMF1, ACTN3, SLC7A1, SLC2A6, ITGA2, LENG8, FEZ1, MT-CO2, BTG2, ZNF107, C20orf202, HEATR4, DCTN1, AMDHD2, C21orf58, HACD2, NOPCHAP1

Column: pcbi.1009459.s010.csv--Unnamed_158
Caption: **S4 Table**  The DICE Clusters.The gene clusters derived from the DICE dataset created by the GECO metric.(CSV)  Click here for additional data file
Genes (35): FLYWCH2, SYCE1L, XPO6, MT-CYB, ELAVL4, MED9, ST6GALNAC6, SIAH1, EEF2, SPDYE6, PLA1A, FPGT, C1S, DNAJB13, MCMDC2, LRRC66, ZFP28, KLRF1, TMA7B, MT-ND4L, NPTXR, CD1D, DDX42, GCNT1, FAM174B, AIRIM, MOCS2, PRPF8, SECTM1, TEX30, OSBPL10, MAGED1, MRPL54, WDR25, SRSF2

Column: pcbi.1009459.s010.csv--Unnamed_159
Caption: **S4 Table**  The DICE Clusters.The gene clusters derived from the DICE dataset created by the GECO metric.(CSV)  Click here for additional data file
Genes (35): FAM47E, ZNF652, PLIN4, SSTR2, CD1B, NOB1, IPO9, LHFPL1, OLFML2B, RFTN2, FCGR2A, SUZ12, ADPRH, MIA2, ILDR1, KIF18B, ORM2, ALYREF, NLGN2, KPNA5, NBPF9, LIN37, RPS18, ZNF254, ZNF418, SESTD1, BBS1, LCAT, RBBP5, AGGF1, ZC3H6, UBXN1, LMNB2, FER, ZER1

Column: pcbi.1009459.s010.csv--Unnamed_160
Caption: **S4 Table**  The DICE Clusters.The gene clusters derived from the DICE dataset created by the GECO metric.(CSV)  Click here for additional data file
Genes (34): GBP1, PDLIM5, CC2D2B, KIN, ARSK, CLDN4, KCNMB1, CCDC71, PRSS23, PKN3, GPT, SPMIP1, SLC25A42, ZFPL1, C5orf24, TMA7, DCAF16, LIX1, ZNF100, STIMATE, TSPYL1, TZMP1, AGAP4, SNX27, MT-ND2, TSSC4, FAM169A, SLC39A10, ZNF77, CD1E, EIF4A3, TAFA1, CHD3, TAS2R46

Column: pcbi.1009459.s010.csv--Unnamed_161
Caption: **S4 Table**  The DICE Clusters.The gene clusters derived from the DICE dataset created by the GECO metric.(CSV)  Click here for additional data file
Genes (35): CRIP3, LYST, PRDX1, ATF6B, KIFC2, GUF1, MTMR12, PARVB, RICTOR, SRPK3, SMIM26, UBA7, TIMM22, LRRC37B, SPATS2L, DOK3, RNF103, CHAMP1, RUVBL1, MT-ND5, ANKK1, CASTOR2, CCER2, ZNF585A, PADI4, RNF149, RALGAPA2, POGLUT1, PGAP3, SCN8A, TRAPPC6B, TXNL4A, UCN, SLFN14, GYPE

Column: pcbi.1009459.s010.csv--Unnamed_162
Caption: **S4 Table**  The DICE Clusters.The gene clusters derived from the DICE dataset created by the GECO metric.(CSV)  Click here for additional data file
Genes (33): HLA-DRB1, TMEM121, GNA12, DLG5, ZNF513, ASAH2, NSUN6, HIC1, NEK5, OBI1, ZBED1, DNAJC30, ALKBH6, EGLN2, GTPBP8, SLC19A2, ANKRA2, ENPP1, RNF217, ZNF138, ADIPOR1, FEM1A, FDXR, ABHD6, GREB1, MAP4K2, GRIFIN, MT-ND4, CENATAC, SPATA24, CNOT10, CCDC152, RHOB

Column: pcbi.1009459.s010.csv--Unnamed_163
Caption: **S4 Table**  The DICE Clusters.The gene clusters derived from the DICE dataset created by the GECO metric.(CSV)  Click here for additional data file
Genes (34): C1orf146, MT-ATP6, HEATR1, PRSS2, ZNF547, LY6G5B, EXT2, POLR1D, BAP1, FAM241B, ANKLE2, NPEPL1, OCLN, ZNF185, GUCY1A1, ZNF429, ATP5PO, ANKS3, SLC4A5, PLPP5, YBEY, RALB, URB1, NELFA, SAXO4, CHID1, TLR7, GTF2H2C, RMP64, GGNBP2, SRGAP3, STXBP5, M1AP, LHFPL5

Column: pcbi.1009459.s010.csv--Unnamed_164
Caption: **S4 Table**  The DICE Clusters.The gene clusters derived from the DICE dataset created by the GECO metric.(CSV)  Click here for additional data file
Genes (33): IFNK, H4C16, SYBU, HSF1, CTNNAL1, MSL1, SMARCA5, SERP2, MYL6B, MRPL55, ATG3, ZNF593, C6orf141, IFT54, PLCXD2, ZBED2, RAD21, MT-CO3, NAP1L2, ACOX1, ZNF441, CDS1, LIN9, RPS21, SPMIP2, ZNF273, SMIM20, NDUFAF3, UHRF1, NUDT16L1, TRAIP, PLXNB1, SLC26A6

Column: pcbi.1009459.s010.csv--Unnamed_165
Caption: **S4 Table**  The DICE Clusters.The gene clusters derived from the DICE dataset created by the GECO metric.(CSV)  Click here for additional data file
Genes (32): TRMT2B, TRIM26, OSBPL11, SYT15, ZNF616, ARHGAP39, SLMAP, TOMM70, NR6A1, OGA, TMEM225B, VPS33B, SPIN2B, PLCG2, ZNF257, KCNIP4, KRTAP4-6, DAB2, INTS8, RNF123, H2AC13, IMPDH2, HEY1, TNXB, ASGR2, C17orf100, MAL, PFDN2, SET, TMPRSS9, FAAP100, APEH

Column: pcbi.1009459.s010.csv--Unnamed_166
Caption: **S4 Table**  The DICE Clusters.The gene clusters derived from the DICE dataset created by the GECO metric.(CSV)  Click here for additional data file
Genes (32): GBGT1, TEX264, FOCAD, TUFM, TMEM129, HINFP, ZNF425, ZNF675, UBE2V1, PIGP, ZNF552, TOX, RBP7, LPCAT1, AIMP1, HLA-DRB5, MICALL2, BMPR2, SLC52A2, NR4A3, PSIP1, DLC1, FSBP, CRB2, PDGFC, ZBTB22, MDM4, RGS16, MRPL39, NIPSNAP1, DRICH1, TEX52

Column: pcbi.1009459.s010.csv--Unnamed_167
Caption: **S4 Table**  The DICE Clusters.The gene clusters derived from the DICE dataset created by the GECO metric.(CSV)  Click here for additional data file
Genes (32): ZNF534, METAP1, SERF1B, GRM2, NACC2, GKAP1, SRD5A1, ACADSB, LYRM7, RPL38, C2orf15, C2orf81, RGS14, ADAMTS1, AGPAT5, NLRP3, INTS1, MMP17, TMEM63C, SARNP, TNFSF12, SAMD4B, ALG2, PRC1, GIMAP7, GNB1L, ASB12, USP6NL, STK31, RBM33, ZNF665, ECE2

Column: pcbi.1009459.s010.csv--Unnamed_168
Caption: **S4 Table**  The DICE Clusters.The gene clusters derived from the DICE dataset created by the GECO metric.(CSV)  Click here for additional data file
Genes (31): SLIRP, HSPA13, ATF3, NF1, EDC3, ANAPC10, L3MBTL1, MPHOSPH8, RAD23A, HTN3, ESAM, DZIP3, GFI1B, RFNG, KLHDC1, MSRB2, SLFN13, TUBGCP5, KDM2A, TMEM185A, RSBN1L, TNFRSF21, ZNF367, CRHBP, INPP5F, CDC42BPB, FMC1, SGMS1, LNP1, SPACDR, SLC4A2

Column: pcbi.1009459.s010.csv--Unnamed_169
Caption: **S4 Table**  The DICE Clusters.The gene clusters derived from the DICE dataset created by the GECO metric.(CSV)  Click here for additional data file
Genes (31): GADD45GIP1, RET, DOC2A, EIF2B2, INTS6L, WWOX, FANK1, SLC26A2, GOLGA6L10, XPNPEP3, MRPS28, ZNF483, NATD1, ZFYVE1, FGD2, OR2L2, S100A9, TMUB1, CR1, SYNJ2BP, L3MBTL3, TMEM191C, GSTO1, DCXR, PRMT9, FIZ1, USP43, ZNF461, NDUFA13, CIBAR1, ANKRD36B

Column: pcbi.1009459.s010.csv--Unnamed_170
Caption: **S4 Table**  The DICE Clusters.The gene clusters derived from the DICE dataset created by the GECO metric.(CSV)  Click here for additional data file
Genes (28): STK32C, COMTD1, CFAP97, AARD, PPRC1, IFI27L1, ADM, HLA-DRA, ENTPD4, ZNF771, NEMF, S100A12, HYAL3, ARHGAP19, PUF60, ZNF75D, TSLIG3A, LYPD6B, DIAPH2, ZNF805, LSM11, BLOC1S5, DBI, DRC8, RAC3, PIGG, GTF2H4, ZNF347

Column: pcbi.1009459.s010.csv--Unnamed_171
Caption: **S4 Table**  The DICE Clusters.The gene clusters derived from the DICE dataset created by the GECO metric.(CSV)  Click here for additional data file
Genes (29): SERPING1, B3GALT9, ATP6V1B2, RAPSN, GPM6A, SPRED1, DNM3, MSH5, ZFYVE19, GARIN1A, NSA2, PROK2, MED7, P2RY4, TNK1, PDCD11, SDHAF3, OR2H2, TCTN3, CXCR3, PIWIL2, FKRP, PCDH1, CCDC186, SMIM7, TAS1R3, HIBCH, CDKL4, IBA57

Column: pcbi.1009459.s010.csv--Unnamed_172
Caption: **S4 Table**  The DICE Clusters.The gene clusters derived from the DICE dataset created by the GECO metric.(CSV)  Click here for additional data file
Genes (28): YTHDF1, CEP57, FZD6, TEF, MRPS16, CD47, ITPR1, TMEM242, CCDC85C, TMEM116, ZNF442, LRFN2, CKB, ZFTRAF1, FITM2, APOM, SHMT2, MNDA, DOCK5, VMAC, FAM185A, RPS9, GOT1, PLCB3, TSC22D4, SLC29A2, SMG1, TRIM13

Column: pcbi.1009459.s010.csv--Unnamed_173
Caption: **S4 Table**  The DICE Clusters.The gene clusters derived from the DICE dataset created by the GECO metric.(CSV)  Click here for additional data file
Genes (29): MBD6, ZNF892, MRPL42, TSNARE1, COX11, TMED6, CDKN2B, TRIM59, DDX39B, ZNF568, CDC42EP2, KCNJ14, CXCL1, THRB, FAM228B, MEI1, SPNS2, TBC1D31, RCL1, PABPN1L, CCDC180, TBATA, C15orf62, TIMM8B, XKR9, PDCD1, VIRMA, CTDSP2, PPME1

Column: pcbi.1009459.s010.csv--Unnamed_174
Caption: **S4 Table**  The DICE Clusters.The gene clusters derived from the DICE dataset created by the GECO metric.(CSV)  Click here for additional data file
Genes (28): NUP43, MITD1, ENDOG, STYX, RUVBL2, FAM227B, ATP6V0E2, PRIM1, SPATA33, KDF1, PLAC9, SRPRA, CLEC1A, KIFC1, LGR4, CCR1, SNX2, LRBA, ZNF630, PLD4, ATL1, EML5, ANKHD1-EIF4EBP3, H2AX, AKAP6, NR4A2, ITGAD, C9orf72

Column: pcbi.1009459.s010.csv--Unnamed_175
Caption: **S4 Table**  The DICE Clusters.The gene clusters derived from the DICE dataset created by the GECO metric.(CSV)  Click here for additional data file
Genes (29): C6orf89, TRPV1, FBXW10B, ELK4, ZNF512, DDX47, HNMT, DDX41, SAV1, S100P, B3GNT7, ZBTB14, FGF18, ARID5A, TEPSIN, ZNF43, MBOAT4, SNX30, MTHFD1L, EID1, CDYL2, STXBP4, ZKSCAN8, DHRS13, GANC, ERCC6, JUNB, EWSR1, BTRC

Column: pcbi.1009459.s010.csv--Unnamed_176
Caption: **S4 Table**  The DICE Clusters.The gene clusters derived from the DICE dataset created by the GECO metric.(CSV)  Click here for additional data file
Genes (26): CNOT7, DAPK3, CALM1, LAGE3, TSTD3P, ANXA2R, NDUFV1, SGMS2, ZDHHC5, HIGD1C, MIS18A, ANAPC16, LRRC43, VENTX, ZNF726, PLEKHG5, CCDC68, ZNF251, ZNF627, FCHSD1, HTR7, FANCF, CLPX, TCP1, GPR132, CCDC50

Column: pcbi.1009459.s010.csv--Unnamed_177
Caption: **S4 Table**  The DICE Clusters.The gene clusters derived from the DICE dataset created by the GECO metric.(CSV)  Click here for additional data file
Genes (27): PAK1, RASGRP3, CAPN14, ZNF345, SLC13A3, SRR, UBXN6, TCEA2, NUDCD1, PRDX2, SAP30, FNIP1, ZNF71, PCNX3, MED19, RNF212, A2ML1, ZNF883, ECI2, UBR1, GIGYF2, ZNF789, ZDHHC7, ATF7IP2, TBL3, SERHL2, TAS2R19

Column: pcbi.1009459.s010.csv--Unnamed_178
Caption: **S4 Table**  The DICE Clusters.The gene clusters derived from the DICE dataset created by the GECO metric.(CSV)  Click here for additional data file
Genes (27): GPRASP3, MS4A7, ZFP2, RGS18, ZNF844, TYW2, ANGPT1, FBXL14, HDGFL2, UFM1, DUSP8, TRIM73, PTPRK, HLA-DPB1, HOXB7, LRRC69, ATP23, MRPL17, TMC8, TMEM144, ZNF222, UCKL1, ATXN7L3B, ADGRG5, NBDY, ZCCHC4, QRICH1

Column: pcbi.1009459.s010.csv--Unnamed_179
Caption: **S4 Table**  The DICE Clusters.The gene clusters derived from the DICE dataset created by the GECO metric.(CSV)  Click here for additional data file
Genes (28): LY96, CTC1, HLA-DPA1, CEBPZOS, COX20, APRT, NOC4L, FNTA, IL31RA, C6orf163, ZNF225, MIX23, SPON2, ATP5MC1, TRAPPC12, MRC1, TEX48, PBX2, BANK1, ZNF83, ANKRD28, MS4A14, KIAA0040, ANKRD50, NR2C2AP, ABCA3, HSPH1, WDR81

Column: pcbi.1009459.s010.csv--Unnamed_180
Caption: **S4 Table**  The DICE Clusters.The gene clusters derived from the DICE dataset created by the GECO metric.(CSV)  Click here for additional data file
Genes (28): FAM131B, H3C10, ETF1, HLA-DQA2, SHISA9, CILP2, SPRN, INTS5, OR1D2, IGFBP6, SCN3A, LRATD2, RAB43, OTUB1, ZNF558, MICA, UMAD1, CHIC1, SCLT1, DENND1B, PCMTD2, ZNF280B, OR52I1, DNHD1, SRRM2, FRRS1, NFIL3, VMA21

Column: pcbi.1009459.s010.csv--Unnamed_181
Caption: **S4 Table**  The DICE Clusters.The gene clusters derived from the DICE dataset created by the GECO metric.(CSV)  Click here for additional data file
Genes (28): TYW1B, CDKN2AIP, YY2, SEMA3D, OR2W3, UBE2G2, ING2, SPIN3, ALDH1A1, FLVCR1, TMEM256, OR2A7, WDR4, IL7R, BAG6, PJVK, C4orf33, ZNF736, SMIM33, PCED1B, E4F1, MZT2A, ETS2, GAB3, CCDC137, UTP20, DYNLT2B, NLRC3

Column: pcbi.1009459.s010.csv--Unnamed_182
Caption: **S4 Table**  The DICE Clusters.The gene clusters derived from the DICE dataset created by the GECO metric.(CSV)  Click here for additional data file
Genes (26): MST1, ETFRF1, PTTG2, NAA50, RRP1, ECI1, STPG4, CLDND2, ENHO, MAIP1, SOCS1, ZCCHC24, MRPL1, MBD5, PRRC2A, ASB14, ENAH, CACUL1, FAM209B, CEP120, TAS2R43, TMEM164, GLYCTK, CRYGS, DRG1, TMIE

Column: pcbi.1009459.s010.csv--Unnamed_183
Caption: **S4 Table**  The DICE Clusters.The gene clusters derived from the DICE dataset created by the GECO metric.(CSV)  Click here for additional data file
Genes (26): GMPPB, HAUS3, CCDC88B, SPINK9, UBXN11, DST, CHMP4A, DMKN, HNRNPH1, AP1G2, LILRA4, SIN3A, SMARCAD1, POLR2M, ATG9B, P2RY1, TNFRSF4, TAS2R50, HYPK, COG7, SPTBN4, JAM2, UQCC3, SMU1, FOLR2, ZNF696

Column: pcbi.1009459.s010.csv--Unnamed_184
Caption: **S4 Table**  The DICE Clusters.The gene clusters derived from the DICE dataset created by the GECO metric.(CSV)  Click here for additional data file
Genes (23): CNTF, SLC35B4, OR2A42, CCS, PDCD6IP, TLCD4-RWDD3, METTL15, TUBB4B, VAMP2, SEMA4C, RBM14-RBM4, PACRGL, RGPD8, CALD1, FNBP1, CYSLTR2, TLCD1, ZNF503, ADK, LIMK2, VASN, SLC1A7, CATIP

Column: pcbi.1009459.s010.csv--Unnamed_185
Caption: **S4 Table**  The DICE Clusters.The gene clusters derived from the DICE dataset created by the GECO metric.(CSV)  Click here for additional data file
Genes (25): NPHS1, GYPB, CEP95, LYSMD4, KCTD13, ZNF90, PPP4R3B, CFAP418, H1-4, PWWP2A, GOLGA8B, FANCG, DYNLT4, CDA, CNNM3, OR10G4, TRIM17, MRPS18C, CISD1, ALKBH2, SMAD1, SCGB2B2, ARL11, USP47, TMEM52B

Column: pcbi.1009459.s010.csv--Unnamed_186
Caption: **S4 Table**  The DICE Clusters.The gene clusters derived from the DICE dataset created by the GECO metric.(CSV)  Click here for additional data file
Genes (22): ZDHHC1, ASMTL, ARMH2, PSTPIP2, TMEM182, PDE7A, SMIM18, MECP2, ECD, MS4A1, GPRC5C, ZNF79, TRMT61B, CCDC7, SENP3, CWC22, GPR152, TGFA, ARHGEF40, C12orf71, TMEM201, MAP1LC3B2

Column: pcbi.1009459.s010.csv--Unnamed_187
Caption: **S4 Table**  The DICE Clusters.The gene clusters derived from the DICE dataset created by the GECO metric.(CSV)  Click here for additional data file
Genes (24): WDR5, IGFBP7, PRDX4, ASPSCR1, NACA2, COL28A1, STRADA, TOM1L2, POLR3K, PIERCE2, INO80E, LONP1, MTSS1, TGFBR2, CCNB2, EPCIP, POU6F1, XRCC4, ATP6V0D1, XTBD1, VPS52, OR1A1, HTRA1, BCL2

Column: pcbi.1009459.s010.csv--Unnamed_188
Caption: **S4 Table**  The DICE Clusters.The gene clusters derived from the DICE dataset created by the GECO metric.(CSV)  Click here for additional data file
Genes (25): CFAP44, ATF1, LRRC45, FAM81A, OR5B21, NSMCE3, HTD2, PTGIR, SERTAD1, ARL2, CCDC57, GPS1, SERPINB8, ZNF224, OR2A1, GSTA4, TTLL10, RPP14, JMJD7, CDRT15, ASAP1, LOC102724428, OR5A1, ZBTB35, CXCR1

Column: pcbi.1009459.s010.csv--Unnamed_189
Caption: **S4 Table**  The DICE Clusters.The gene clusters derived from the DICE dataset created by the GECO metric.(CSV)  Click here for additional data file
Genes (21): ZFAND4, ANAPC2, DEFB131B, ZNF830, MYO1E, CEACAM3, ING1, TERT, ZNF579, AMD1, NDUFA7, TOMM20, MGMT, BRD3, PET100, PLPP7, U2SURP, GP1BA, ATAD3A, CLEC4E, EOMES

Column: pcbi.1009459.s010.csv--Unnamed_190
Caption: **S4 Table**  The DICE Clusters.The gene clusters derived from the DICE dataset created by the GECO metric.(CSV)  Click here for additional data file
Genes (21): RALGAPA1, PBRM1, GPR25, ADM5, NDUFAF4, SLC9A8, KYAT1, CSF2, DUXB, CDRT4, APPL1, ANO10, AGAP6, KNDC1, ZNF717, CLEC4D, TNKS, PMEL, SGF29, PGM5, PRICKLE2

Column: pcbi.1009459.s010.csv--Unnamed_191
Caption: **S4 Table**  The DICE Clusters.The gene clusters derived from the DICE dataset created by the GECO metric.(CSV)  Click here for additional data file
Genes (22): ZNF350, C8orf58, MISO1, KCNK5, UTP15, SIGLEC11, NUTM2D, PWWP2B, ZNF282, NAIF1, SCAI, ZNF492, SLC6A20, ADAMTSL5, SNX22, MAFK, AGO2, MCRIP1, HEATR3, EPS8L2, PRR3, DRC10

Column: pcbi.1009459.s010.csv--Unnamed_192
Caption: **S4 Table**  The DICE Clusters.The gene clusters derived from the DICE dataset created by the GECO metric.(CSV)  Click here for additional data file
Genes (22): FASTKD5, RHOBTB3, TRABD, ANGEL2, MYZAP, DHX36, FAM174C, RAD9A, EZHIP, KCTD7, TNFSF13, SLC7A7, TSPAN33, ZNF783, ZBED5, PIDD1, CKS2, C3AR1, GFM2, ANKRD13B, STX3, TAGAP

Column: pcbi.1009459.s010.csv--Unnamed_193
Caption: **S4 Table**  The DICE Clusters.The gene clusters derived from the DICE dataset created by the GECO metric.(CSV)  Click here for additional data file
Genes (21): ZNF737, SLC45A3, CSE1L, RPLP2, HOXB2, GJC2, MIF, CMYA5, UBQLN2, CCNE2, UQCC6, ATR, LOXHD1, HAUS5, NOL6, NDUFA3, ASRGL1, ZNF407, ZNF12, CYP4F22, SETD9

Column: pcbi.1009459.s010.csv--Unnamed_194
Caption: **S4 Table**  The DICE Clusters.The gene clusters derived from the DICE dataset created by the GECO metric.(CSV)  Click here for additional data file
Genes (21): CYP2A6, RAB22A, TMEM231, MBLAC2, CYP2S1, TIGD1, BGLAP, CKS1B, TNFRSF13C, SAMD3, CSTF3, VARS1, TSSK6, BBLN, ZNF80, TPCN2, VCP, MIOS, ZNF585B, RILPL1, CLIC2

Column: pcbi.1009459.s010.csv--Unnamed_195
Caption: **S4 Table**  The DICE Clusters.The gene clusters derived from the DICE dataset created by the GECO metric.(CSV)  Click here for additional data file
Genes (20): PLEKHG4, TMEM67, NPTN, C1QB, DECR2, USP51, MOCS3, NCOR2, E2F4, RNASE2, RTTN, ICOSLG, SDC3, ZNF354B, SYTL3, POLR2J2, SCAND1, ABTB2, SH2B1, B4GAT1

Column: pcbi.1009459.s010.csv--Unnamed_196
Caption: **S4 Table**  The DICE Clusters.The gene clusters derived from the DICE dataset created by the GECO metric.(CSV)  Click here for additional data file
Genes (19): BAG4, C1QA, MPHOSPH10, SLC22A15, TCEANC, RNPS1, BAALC, TMEM63A, AP5Z1, ZNF524, RNASE3, NLRP4, ARL17B, ATF7-NPFF, EIF3K, PACS1, WRN, GPT2, PRKRA

Column: pcbi.1009459.s010.csv--Unnamed_197
Caption: **S4 Table**  The DICE Clusters.The gene clusters derived from the DICE dataset created by the GECO metric.(CSV)  Click here for additional data file
Genes (20): TMEM141, NAB2, SELENOH, AZI2, XPO5, NPIPA1, TIGD3, ATG13, EPHB4, PIP4K2B, DHFR, SIK3, MROH1, ZNF22, MTX3, MUS81, FCHO2, PTAFR, REELD1, ZMAT4

Column: pcbi.1009459.s010.csv--Unnamed_198
Caption: **S4 Table**  The DICE Clusters.The gene clusters derived from the DICE dataset created by the GECO metric.(CSV)  Click here for additional data file
Genes (20): PHOSPHO1, KLHL31, STAT6, PRH1, NEK8, KBTBD6, H4C5, INAFM1, TBC1D10C, ARHGAP45, PRR22, RNASE6, ADCK5, SELENOP, TENT5B, TOMM7, AMOTL1, SCFD2, ZDHHC13, GLB1L

Column: pcbi.1009459.s010.csv--Unnamed_199
Caption: **S4 Table**  The DICE Clusters.The gene clusters derived from the DICE dataset created by the GECO metric.(CSV)  Click here for additional data file
Genes (20): RNF26, RIOK1, NT5DC1, WDFY3, ORAI2, SCX, COG8, ZSCAN25, KANTR, TSPYL2, SDC2, SWI5, BHLHA15, FCER1G, MARS1, CBX2, TRUB1, DNLZ, LIPC, TAS2R20

Column: pcbi.1009459.s010.csv--Unnamed_200
Caption: **S4 Table**  The DICE Clusters.The gene clusters derived from the DICE dataset created by the GECO metric.(CSV)  Click here for additional data file
Genes (20): RAG1, TAF1D, LYRM9, DUSP18, SLC23A3, CYB561A3, BRMS1, IQCK, D2HGDH, KMT2B, ZNF486, RBM47, IFNGR2, ZNF575, CRTAP, RPP40, MRPL23, SYNGAP1, C11orf71, ZFP1

Column: pcbi.1009459.s010.csv--Unnamed_201
Caption: **S4 Table**  The DICE Clusters.The gene clusters derived from the DICE dataset created by the GECO metric.(CSV)  Click here for additional data file
Genes (20): METTL23, SACK1H, ORAI1, TPPP3, MTMR14, SHMT1, TAS2R31, DENND2B, SPDYE3, MED16, SOCS6, ZNF566, PHB1, PPP1R3E, BEND5, ZGLP1, NUP153, FBXL22, ZNF3, ADGRE1

Column: pcbi.1009459.s010.csv--Unnamed_202
Caption: **S4 Table**  The DICE Clusters.The gene clusters derived from the DICE dataset created by the GECO metric.(CSV)  Click here for additional data file
Genes (20): SLC26A11, MATN1, C10orf143, MARCKSL1, NEMP1, HK3, POLG2, RPS6KB2, VKORC1, GPR27, KRT10, HDGFL3, EXOSC6, PLB1, RFX7, LOC122526780, PRRT4, RPL37A, EEF1E1, POLE

Column: pcbi.1009459.s010.csv--Unnamed_203
Caption: **S4 Table**  The DICE Clusters.The gene clusters derived from the DICE dataset created by the GECO metric.(CSV)  Click here for additional data file
Genes (19): TAF9B, TAPBP, NNMT, TPRN, JRK, TKT, ERCC6L2, SPATA18, ZNF253, SH2B2, ZNF146, ABCC4, LPL, TUBA1C, SGSH, LRRC37A2, MAN1B1, FPR1, PRB3

Column: pcbi.1009459.s010.csv--Unnamed_204
Caption: **S4 Table**  The DICE Clusters.The gene clusters derived from the DICE dataset created by the GECO metric.(CSV)  Click here for additional data file
Genes (19): HSPA14, SFI1, SSNA1, DENND11, HGH1, SLC15A2, KIF7, GTF3C4, PRKCD, STRC, NFKBID, PPFIA3, MIS12, RBM14, LRRC25, CXCL16, ADGRB1, LRG1, KBTBD3

Column: pcbi.1009459.s010.csv--Unnamed_205
Caption: **S4 Table**  The DICE Clusters.The gene clusters derived from the DICE dataset created by the GECO metric.(CSV)  Click here for additional data file
Genes (19): MIEF2, ANO5, TPM2, USP7, KIAA1586, FCRL1, NFS1, ZNF593OS, DDX31, SCIMP, FAM89B, CAMP, TMEM88, CEP97, PLIN1, ZNF878, ARL6IP4, CLCF1, ADSL

Column: pcbi.1009459.s010.csv--Unnamed_206
Caption: **S4 Table**  The DICE Clusters.The gene clusters derived from the DICE dataset created by the GECO metric.(CSV)  Click here for additional data file
Genes (19): GASK1B, ZNF286A, FPGT-TNNI3K, YAE1, CABP4, POLR1B, COL8A2, POLR3D, DPP7, ZG16B, TMEM250, DNASE1L3, UBAP1L, DDB1, PEX11A, TMEM94, RNASE10, TTC3, RPL10A

Column: pcbi.1009459.s010.csv--Unnamed_207
Caption: **S4 Table**  The DICE Clusters.The gene clusters derived from the DICE dataset created by the GECO metric.(CSV)  Click here for additional data file
Genes (18): GNG3, DBNDD2, ATP6V1E2, ZNF285, DALRD3, SLC3A2, BRICD5, RBPMS2, APBB2, PGBD5, ASB7, PNPLA2, MED1, BRI3, HPSE, SELENOM, DNAJC21, ZNF398

Column: pcbi.1009459.s010.csv--Unnamed_208
Caption: **S4 Table**  The DICE Clusters.The gene clusters derived from the DICE dataset created by the GECO metric.(CSV)  Click here for additional data file
Genes (19): GTF2H5, ZDHHC19, RAMAC, GNG4, SGSM1, ARPC5, P4HTM, TMEM187, ZCCHC3, VPS13A, SNRPB2, RBM15B, SNX18, ZNF674, CRIP2, CTSB, CD3E, PPP1R2, TRIB1

Column: pcbi.1009459.s010.csv--Unnamed_209
Caption: **S4 Table**  The DICE Clusters.The gene clusters derived from the DICE dataset created by the GECO metric.(CSV)  Click here for additional data file
Genes (18): FBP1, SELENOW, EIF2S2, CNPY2, XIRP1, GFPT1, TCEA3, BOP1, PARP10, CERCAM, GALNT9, HSPA4L, HNRNPA3, SH3PXD2B, TARS3, CDC42EP4, SLC66A3, SLC10A5

Column: pcbi.1009459.s010.csv--Unnamed_210
Caption: **S4 Table**  The DICE Clusters.The gene clusters derived from the DICE dataset created by the GECO metric.(CSV)  Click here for additional data file
Genes (17): PRSS51, BRWD1, LACC1, EBF1, HSD17B8, MRPL12, TYW1, ARID3B, TEKTIP1, SETMAR, CYBC1, RHEBL1, WDR49, SMCO4, PDCD2L, H3-3A, MFSD2A

Column: pcbi.1009459.s010.csv--Unnamed_211
Caption: **S4 Table**  The DICE Clusters.The gene clusters derived from the DICE dataset created by the GECO metric.(CSV)  Click here for additional data file
Genes (18): TSLIG3B, CTSS, LIN54, TMC4, TUBB6, SEPTIN1, GAK, SPINT1, MRPL38, CDCA7L, SMIM47, ITLN1, XNDC1N, KIAA0753, TREX2, TAP1, UBA2, NOL12

Column: pcbi.1009459.s010.csv--Unnamed_212
Caption: **S4 Table**  The DICE Clusters.The gene clusters derived from the DICE dataset created by the GECO metric.(CSV)  Click here for additional data file
Genes (18): ATXN2, LENG9, LYNX1, DPM3, KLHL25, TPP1, BOLA2-SMG1P6, KIR3DL1, KCTD2, NIPSNAP3B, TRMT5, RACK1, STIP1, KBTBD11, NEMP2, ZNF561, TIPE2, SRSF8

Column: pcbi.1009459.s010.csv--Unnamed_213
Caption: **S4 Table**  The DICE Clusters.The gene clusters derived from the DICE dataset created by the GECO metric.(CSV)  Click here for additional data file
Genes (17): FBXO48, S100A11, SMN1, TMSB15C, STAT3, DUSP14, TIMM8A, TMSB15B, ZNF699, CLK3, NLRP7, MFAP4, BMP8A, BASP1, EHMT1, NAP1L4, NKX6-3

Column: pcbi.1009459.s010.csv--Unnamed_214
Caption: **S4 Table**  The DICE Clusters.The gene clusters derived from the DICE dataset created by the GECO metric.(CSV)  Click here for additional data file
Genes (18): LRRC75A, SYNRG, MAPK7, STRBP, THAP7, TMEM208, POU5F1B, PACS2, ZNF766, GNAI1, ZNF24, ANXA5, MRM1, TRPV3, H2AC25, PARG, CD163, DHRS11

Column: pcbi.1009459.s010.csv--Unnamed_215
Caption: **S4 Table**  The DICE Clusters.The gene clusters derived from the DICE dataset created by the GECO metric.(CSV)  Click here for additional data file
Genes (16): ANO9, ZNF8, HNRNPF, PET117, ZNF33B, TK2, IL15, PAICS, P2RY8, CD300A, FAM24B, NOC3L, SHARPIN, CD163L1, LRRC18, CSF1R

Column: pcbi.1009459.s010.csv--Unnamed_216
Caption: **S4 Table**  The DICE Clusters.The gene clusters derived from the DICE dataset created by the GECO metric.(CSV)  Click here for additional data file
Genes (15): EIF1AX, LDHD, ASIC3, PAQR7, WDR41, PPAT, MRPL36, MAF1, ZNF366, DIPK1B, MEIG1, UBALD2, FAM133B, MOB2, PLAAT5

Column: pcbi.1009459.s010.csv--Unnamed_217
Caption: **S4 Table**  The DICE Clusters.The gene clusters derived from the DICE dataset created by the GECO metric.(CSV)  Click here for additional data file
Genes (15): RPL36A, PTGDR, BTNL9, VMO1, GPC2, MIDN, KCTD12, GOLGA6L9, BCL2L1, MGA, HAT1, ALG12, CDK10, SLC35A1, MRGPRX3

Column: pcbi.1009459.s010.csv--Unnamed_218
Caption: **S4 Table**  The DICE Clusters.The gene clusters derived from the DICE dataset created by the GECO metric.(CSV)  Click here for additional data file
Genes (15): EID3, KDM1B, CXXC4, AP2A2, THBD, DENND4A, SLC43A2, ARHGAP42, SLFNL1, SKIC3, BEGAIN, TMEM86B, LMNTD2, LAT, MAP7D3

Column: pcbi.1009459.s010.csv--Unnamed_219
Caption: **S4 Table**  The DICE Clusters.The gene clusters derived from the DICE dataset created by the GECO metric.(CSV)  Click here for additional data file
Genes (15): RPS29, CEP290, VPS37C, PLA2G6, DKC1, EXOC3, ABHD15, CD300LB, LARGE2, USP27X, PTGDR2, PDZD7, PDE12, SOFU1, COPRS

Column: pcbi.1009459.s010.csv--Unnamed_220
Caption: **S4 Table**  The DICE Clusters.The gene clusters derived from the DICE dataset created by the GECO metric.(CSV)  Click here for additional data file
Genes (15): FIGLA, TMTC2, RYR3, CYBB, NETO1, ATP6V1G2, SEPTIN9, CHCHD1, SIGLEC7, MSANTD7, PSME3, WASHC1, ATG16L2, ZACN, CENPS

Column: pcbi.1009459.s010.csv--Unnamed_221
Caption: **S4 Table**  The DICE Clusters.The gene clusters derived from the DICE dataset created by the GECO metric.(CSV)  Click here for additional data file
Genes (14): NDFIP1, RFESD, ECT2L, ALOX15B, ADRB2, ZNF703, SUPT5H, HDX, TMEM217, BTBD6, C17orf67, TVP23A, SLC35C1, CTNNB1

Column: pcbi.1009459.s010.csv--Unnamed_222
Caption: **S4 Table**  The DICE Clusters.The gene clusters derived from the DICE dataset created by the GECO metric.(CSV)  Click here for additional data file
Genes (14): ZNF613, DENND5A, ADAM9, MRPL41, CSKMT, SLC19A1, HTR3A, PDHA1, SIVA1, SPTSSA, TDRD6, EEF1AKMT2, CLIC3, CACNA1H

Column: pcbi.1009459.s010.csv--Unnamed_223
Caption: **S4 Table**  The DICE Clusters.The gene clusters derived from the DICE dataset created by the GECO metric.(CSV)  Click here for additional data file
Genes (14): SIGIRR, NUDT14, SLC49A3, EFCAB8, CLEC1B, LDB2, ZNF132, ZNF512B, PNPLA1, ACSM1, CRYZL1, TAF7, PTP4A3, UQCC4

Column: pcbi.1009459.s010.csv--Unnamed_224
Caption: **S4 Table**  The DICE Clusters.The gene clusters derived from the DICE dataset created by the GECO metric.(CSV)  Click here for additional data file
Genes (14): PGP, ZBTB7C, CCDC149, UBA52, C2, SOCS4, TAS2R14, NRBP2, ITGAM, GLYATL1, MAP2K1, CHSY1, ZGPAT, YIF1A

Column: pcbi.1009459.s010.csv--Unnamed_225
Caption: **S4 Table**  The DICE Clusters.The gene clusters derived from the DICE dataset created by the GECO metric.(CSV)  Click here for additional data file
Genes (14): MN1, RPL41, ABCB8, IL3RA, H1-10, DOLK, TRIM5, HCAR2, MCFD2, ZSWIM9, PRMT2IP, FABP6, MTMR10, BBIP1

Column: pcbi.1009459.s010.csv--Unnamed_226
Caption: **S4 Table**  The DICE Clusters.The gene clusters derived from the DICE dataset created by the GECO metric.(CSV)  Click here for additional data file
Genes (13): S100A3, ZNF594, BRF1, IQCM, TBC1D16, FOSL1, LGALS9B, PCYT2, STMN3, TUBA1A, MCEMP1, IMMT, GLB1

Column: pcbi.1009459.s010.csv--Unnamed_227
Caption: **S4 Table**  The DICE Clusters.The gene clusters derived from the DICE dataset created by the GECO metric.(CSV)  Click here for additional data file
Genes (14): CD300C, MRPL35, RBM12B, ZNF804A, ZFTA, UFSP1, WBP1, IFITM1, RAB11B, TMEM121B, ENTPD6, KRT86, PPIL3, NIBAN3

Column: pcbi.1009459.s010.csv--Unnamed_228
Caption: **S4 Table**  The DICE Clusters.The gene clusters derived from the DICE dataset created by the GECO metric.(CSV)  Click here for additional data file
Genes (14): KRT74, OSCAR, RAN, BEST1, TM2D3, N4BP2L2, HSD11B2, HES4, CMTM4, HGS, SPG7, RASA3, INMT, PPP1R14A

Column: pcbi.1009459.s010.csv--Unnamed_229
Caption: **S4 Table**  The DICE Clusters.The gene clusters derived from the DICE dataset created by the GECO metric.(CSV)  Click here for additional data file
Genes (14): TTC21A, ELOVL6, UTP3, DYNLT2, AKAP17A, SNAI3, LSM14A, BCL9L, FPR2, OAF, ADA, INSL3, BATF2, PUS1
